Gene lists read by software from the paper's tables and supplementary files (Rummagene). Names were converted to human gene symbols, whatever the organism studied; row order is not kept.

Genes (13): ADH1B CDKN1B CYP8B1 FGF19 FGF21 FGFR4 KLB MAP2K3 MYC NCOR1 NF1 SUPV3L1 TIAL1
Column: oncotarget-08-38592.nxml--Variables
Caption: analysis between gene expression and OS was performed for 44 patients after exclusion of **2**  Univariate analysis for overall survivalFGF19FGF21FGFR4KLBCYP8B1ADH1BCDKN1BNCOR1NF1SUPV3L1TIAL1NROB2MAP2K3MYCCYP2EALG5R

Paper: PMC5503556
